Source: Rummagene, which extracts columns of genes from supplementary tables. Genes are given as human symbols even where the study used another organism, and not in the table's order.

Genes (88): ABCA9, ADAM12, AKAP7, ATP2A3, BAMBI, BCL6, CACNA1D, CASZ1, CD48, CDC42EP4, CITED2, CSF3R, CSPG5, CTSS, CYFIP2, DAAM2, DRC7, ELAVL4, ESRRB, FBN3, FBXL3, FDPS, FOXS1, FSHR, FST, FZD1, GALR3, GEM, GLI3, GNAO1, HOXC9, HRH3, HTR7, IHH, IL2RG, INPP5D, ITGAD, ITGB2, JCHAIN, KCNAB1, LRRC52, LTBP2, MFNG, MYCN, MYO1F, MYO1G, NDE1, NDST1, NEURL1, NPR3, NR5A1, NRG1, NTRK2, OPRM1, PAK1, PCSK1, PENK, PPARG, PPARGC1B, PRDM16, PTAR1, PTHLH, RAC2, RALB, RGS5, RHOBTB3, RHOJ, RORB, RPH3A, S100A10, SFRP4, SLC12A2, SLC35F3, SMAD2, SOX4, SRL, SRPX2, STAR, TH, TNNI1, TNXB, TSKU, UXS1, VASN, VIPR2, WNT4, ZBTB5, ZP3
Column: table_5.xlsx-Sheet1-node1
Caption: STRING PPI network analysis (Figure 1); all of the genes are listed in Table **S5**  Genes involved in protein–protein interaction network analysis (XLSX)  Click here for additional data file

Genes (73): ATP2A3, C3, CACNA1D, CARTPT, CHST12, CHST8, CYFIP2, DOK4, ENTREP1, ESPNL, FHL1, FST, FZD1, GALR3, GEM, GNAO1, GRP, HGF, HMGCS1, HOXA2, HOXC9, HRH3, HTR7, IHH, INHA, INPP5D, ITGB2, KCNQ1, LRRC52, MED7, MFNG, MMP27, MYCN, MYL2, MYO1F, MYO1G, MYOM2, NDST1, NEURL1, NR5A1, NTRK2, PACSIN3, PAK1, PCSK1, PENK, PPARG, PRDM16, PTHLH, RAC2, RALB, RHBG, RHOJ, RHOQ, RORB, S100A10, S100A6, SEMA3A, SKP2, SLC35D1, SLC35D2, SLC35E4, SMAD2, SORL1, SPI1, SRGN, STAR, SULF1, TENT5C, TNNI1, VIPR2, WNT4, YWHAH, ZP1
Column: table_5.xlsx-Sheet1-node2
Caption: STRING PPI network analysis (Figure 1); all of the genes are listed in Table **S5**  Genes involved in protein–protein interaction network analysis (XLSX)  Click here for additional data file

Genes (13): ACTB, AXIN2, CYP11A1, FSHR, FZD1, PPARG, PTHLH, SMAD2, STAR, WIF1, WNT4, WNT5A, WNT9A
Column: table_1.docx-0-Gene_Symbol
Caption: (Millipore) to generate the overexpression plasmid. All of the primers are listed in Table **S1**  Primers used in this study (DOCX)  Click here for additional data file

Paper: PMC5694752
